Paper: PMC3868501
Gene lists read by software from the paper's tables and supplementary files (Rummagene). Names were converted to human gene symbols, whatever the organism studied; row order is not kept.

Column: or-31-01-0019.nxml--Gene
Caption: target promoter regions. The sequences of the gene-specific primer sets used are shown in **Table I**  Primer information for HpaII-MspI-PCR assayASIC2Apaf-1APCARBRCA1hCTRCALCRCDH13CDKN2A (p16)CDKN2B (p15)CFTRCOMTDAPK1EDN1EBREPHA3EPOESRFHITH19HeparanasehMLH1HTR1BIL-8JunBLAMA5LDHBBLT1LRP2MAGE1MDR3MGMTMTHFRMUC2PGRPIK3CGPLS3 (TLS3)PTGS2RAR-bRB1S100A2SHP1SKT11 (LKB1)NISHLTFSRBCTFF1TP73TUSC3 (N33)VHLWT1IFN (control)
Genes (35): APC S100A2 TP73 AR MUC2 TFF1 WT1 FHIT MLH1 DAPK1 PIK3CG PGR EPHA3 HTR1B LRP2 RB1 HLTF EDN1 ABCB4 COMT CALCR LTB4R VHL EPO BRCA1 LDHB CDH13 ESR1 CFTR MGMT MTHFR SLC5A5 PTGS2 ASIC2 LAMA5
